Paper: PMC11309649
Source: Rummagene, which extracts columns of genes from supplementary tables. Genes are given as human symbols even where the study used another organism, and not in the table's order.

Column: medi-103-e37185.nxml-Table_1-Gene; medi-103-e37185.nxml-Table_2-Gene; medi-103-e37185.nxml-Table_3-Gene
Genes (9): CD37 CSRNP1 CXCL9 DPYSL2 DTL GPNMB HLA-DQA1 IL7R MCM6

Column: medi-103-e37185-s001.xlsx-Supplementary_Table_S1-id
Genes (229): ABCB11 ACE2 ACKR2 ACSL4 ACSM2A ADAMTSL2 ADGRD1 ADTRP AEBP1 AKR1B10 AKR1C2 ALOX5AP ALPK2 AMDHD1 ANGPTL4 ANKRD18A ANKRD29 ANKS1B ANXA13 APOF ARRDC4 CA12 CA14 CACHD1 CACNA1H CADM2 CAMK1D CBLN3 CD37 CD74 CDH23 CDHR2 CENPU CFHR4 CFHR5 CFTR CHAC1 CMYA5 CNTN3 COL1A1 COL1A2 COL3A1 COX7B CPN1 CRACR2A CSRNP1 CTH CTNND2 CXCL9 CYP2C19 CYP4F22 CYP7A1 DEFB1 DGAT2 DMTN DNAJC12 DPYSL2 DTL DTNA ENO3 EPHA3 ETNPPL FABP4 FADS1 FADS2 FASN FAT1 FCAMR FDFT1 FGL1 FMO1 FNDC5 FREM2 GABRE GALNT18 GDPD4 GINS1 GINS2 GOLM1 GPAM GPD1 GPNMB GPR88 GRIA3 GRID1 GSTM3 GXYLT2 HAL HAPLN4 HBB HERC5 HLA-DQA1 HMCN1 HMGCS1 HPGD HPRT1 HSD17B11 HYDIN IDO2 IGF1 IGFBP1 IGFBP2 IGK IL1RN IL32 IL7R ILDR2 INHBE IP6K3 ISM1 ITGBL1 ITIH3 JAML KNTC1 LAMA3 LGALS4 LPL LRG1 LRP1B LRRC19 LRRC31 LTBP2 LYZ MACROH2A2 MAMDC4 MB MCM2 MCM5 MCM6 MCTP2 ME1 MEP1B MFAP4 MMP9 MOXD1 MSN MVD NAMPT NAV3 NCAM2 NEBL NIPAL1 NNMT NOL4 NPBWR1 NPNT NR0B2 NRG1 NT5E NYNRIN OXT P4HA1 PCDH20 PCSK5 PDE11A PEG10 PIEZO2 PKLR PLAAT2 PLIN1 PLSCR4 PLXNC1 PPIF PPM1K PRICKLE1 PRKAA2 PRKCE PROZ RAPGEFL1 RASA4 RASEF RBMS1 RFC1 RND1 RNF152 RPS13 RPS6KA1 SAA1 SAMD12 SATB2 SCD SCUBE1 SDS SEC14L3 SGCB SHBG SLC16A1 SLC16A10 SLC16A7 SLC19A2 SLC25A25 SLC38A2 SLC51A SLITRK3 SMPD3 SNAP25 SOCS2 SPP1 SQLE SRD5A2 STEAP1 STMN2 SULF2 SULT1C2 SYT7 TAS2R60 THRSP THSD7A THY1 TM4SF19 TMED6 TMEM154 TMEM45B TMEM63A TP53I3 TPT1 TREH TREM2 TRPS1 TSPAN13 TSPAN3 TYMS UGT2A3 UHRF1 VIL1 VN1R1 WDHD1 WNK1 ZIC1

Column: medi-103-e37185-s002.xlsx-Sheet1-FOS
Genes (1266): ABCC1 ABCG1 ABI3 ABLIM2 ABR ACE ACER2 ACKR5 ACP5 ACRBP ACSL5 ACTG1 ACTN1 ACVRL1 ADA ADAM12 ADAM9 ADAMTS1 ADAMTS4 ADAP1 ADAP2 ADCY4 ADCY7 ADM ADORA3 ADPRH AIF1 AIM2 AKAP12 AKIRIN1 AKR1B1 AKT3 ALDH1A3 ALOX5 ALOX5AP ANGPT2 ANKRD22 ANKRD55 ANXA1 ANXA5 AOAH AOC3 AP1S2 AP2M1 APBB1IP APH1B APOBEC3A APOBEC3C APOBEC3D APOBEC3G APOLD1 ARAP3 AREG ARF3 ARHGAP17 ARHGAP23 ARHGAP25 ARHGAP30 ARHGAP31 ARHGAP9 ARHGDIB ARHGEF2 ARHGEF3 ARHGEF6 ARID5B ARL11 ARL2 ARL2BP ARL4C ARL5B ARMCX1 ARPC1B ARPC2 ARRB1 ARRB2 ARRDC2 ASAH1 ASAP1 ASB2 ASF1B ATF3 ATP13A2 ATP1B3 ATP2B4 ATP6AP1 ATP6V0A1 ATP6V0C ATP6V0D1 AURKB AXL B4GALT1 BAALC BACE2 BANK1 BASP1 BCAT1 BCL11A BCL2A1 BCL6B BEST1 BEX4 BIN2 BIRC3 BLNK BLVRA BMF BMP2 BMP6 BMPER BNIP3L BPI BSG BTG1 BTG2 BTK BTN2A2 BTN3A3 C11orf96 C1QA C1QB C1QC C1QTNF1 C1orf162 C1orf54 C2CD2 C3AR1 C5AR1 CACHD1 CALCRL CAP1 CAPNS1 CARD6 CASKIN2 CASP1 CASP4 CASS4 CAV1 CBL CCDC6 CCL18 CCL19 CCL2 CCL23 CCL24 CCL5 CCND3 CCNG2 CCR1 CCR2 CCR7 CCRL2 CD101 CD160 CD163 CD163L1 CD180 CD2 CD200R1 CD22 CD226 CD244 CD247 CD27 CD300A CD300C CD33 CD36 CD37 CD38 CD3D CD3E CD3G CD4 CD44 CD48 CD5 CD52 CD53 CD55 CD5L CD68 CD69 CD72 CD74 CD79A CD79B CD80 CD83 CD84 CD86 CD8A CD93 CD96 CDC42SE1 CDC7 CDCP1 CDH13 CDH5 CDK16 CEACAM1 CEACAM21 CEACAM8 CEBPD CELF2 CETP CFD CFP CH25H CHMP1B CHST11 CHST15 CHSY1 CHSY3 CIITA CLC CLEC10A CLEC12A CLEC1B CLEC2B CLEC4A CLEC4E CLEC4G CLEC4M CLEC7A CLEC9A CLIC1 CLIC2 CLSTN1 CMA1 CMIP CMKLR1 CMPK2 CMTM3 CMTM7 CNRIP1 CNTN1 COQ10B CORO1A CORO1B CORO1C CORO2B COTL1 CPEB4 CPNE2 CPT1A CPVL CR1 CR1L CREB5 CRHBP CRISPLD1 CRTAP CSF1 CSF1R CSF2RA CSF2RB CSF3R CSNK1G2 CSRNP1 CST7 CTLA4 CTNS CTSB CTSC CTSS CTSW CTTNBP2NL CXCL10 CXCL11 CXCL16 CXCL9 CXCR1 CXCR2 CXCR4 CXorf65 CYBA CYBB CYP2S1 CYSLTR1 CYTH4 CYTIP CYYR1 DAB2 DAPP1 DCHS1 DCK DDR2 DEF6 DEFA3 DEFA4 DENND2D DENND3 DGKA DGKG DHRS9 DLG4 DLL1 DLL4 DNAJC5B DNASE1L3 DNMT1 DOCK10 DOCK11 DOCK2 DOCK8 DOK2 DOK3 DPEP2 DPYSL2 DTL DUSP1 DUSP10 DUSP18 DUSP4 DUSP5 DUSP7 DYSF E2F3 EBF1 EBI3 ECM1 EDN1 EEIG2 EFNA5 EFNB2 EGR1 EGR2 EGR3 EHD3 EHD4 ELF4 ELK3 ELOVL1 EMB EMCN EMILIN2 EML1 EMP1 EMP3 ENG ENTPD1 EOMES EPB41L2 EPB41L3 EPHB2 ERG ERGIC1 ESAM ETS1 ETS2 ETV5 ETV6 EVI2A EVI2B F13A1 F2R F2RL2 F8 FABP3 FAM131A FAM167B FAM171B FAM43A FAM78A FANCD2 FAR1 FAR2 FBN2 FBP1 FBXL7 FCER1G FCGR1A FCGR2A FCGR2B FCGR3A FCHO2 FCHSD2 FCN1 FCN2 FCN3 FERMT3 FEZ2 FGD2 FGD3 FGD5 FGF21 FGFR1 FGL2 FGR FHL1 FILIP1L FKBP15 FKBP1A FKBP9 FLI1 FLT1 FLT4 FMNL1 FMNL2 FOLR2 FOSB FOSL2 FPR1 FPR2 FPR3 FRMD3 FRMD4A FRMD4B FSCN1 FST FTSJ1 FUT8 FXYD5 FXYD6 FYN G6PC3 G6PD GAB2 GAB3 GADD45B GADD45G GALC GALNT10 GALNT14 GALNT6 GALNT7 GAS2L3 GAS7 GATA3 GBGT1 GBP1 GBP4 GBP5 GCA GCNT1 GDF15 GDI1 GFRA2 GGTA1 GIMAP1 GIMAP4 GIMAP5 GIMAP6 GIMAP7 GIMAP8 GIT1 GJA1 GLA GLB1 GLIPR1 GLIPR2 GMEB1 GMFG GMIP GMPR GNA13 GNA15 GNB4 GNG2 GNGT2 GNPDA1 GNS GP1BA GPD1L GPD2 GPM6A GPNMB GPR132 GPR137B GPR160 GPR171 GPR174 GPR183 GPR34 GPR4 GPR65 GPR82 GPR85 GPRIN3 GPSM3 GPX7 GRAMD1A GRAP2 GRAPL GRB2 GRID1 GRN GSTP1 GTPBP1 GYG1 GYPC GZMA GZMK HAS2 HAVCR2 HBEGF HBP1 HCK HCLS1 HCST HDAC7 HDAC9 HECW2 HEG1 HIF1A HIP1 HIPK1 HK1 HK2 HK3 HLA-A HLA-B HLA-C HLA-DMA HLA-DMB HLA-DOA HLA-DPA1 HLA-DPB1 HLA-DQA1 HLA-DQA2 HLA-DQB2 HLA-DRA HLA-E HLA-F HLA-G HMOX1 HOXB2 HOXB6 HPGDS HPS3 HPS5 HPSE HRH1 HSPB8 HVCN1 HYAL2 ICAM1 ICAM2 ICOS ID2 ID3 IDO1 IER3 IFI16 IFI27 IFI27L2 IFI30 IFITM1 IFNGR1 IFNGR2 IFT52 IGF1R IGFBP1 IGLL5 IGSF21 IGSF6 IKBKE IKZF1 IKZF3 IL10 IL10RA IL12RB1 IL13RA2 IL15RA IL16 IL18 IL18BP IL18RAP IL1B IL1RN IL27RA IL2RA IL2RB IL2RG IL32 IL33 IL33R IL3RA IL6 IL7R ILF2 INPP5D INTS9 IPCEF1 IQGAP1 IRAK3 IRF8 IRF9 IRS2 ITGAD ITGAL ITGAM ITGAX ITGB2 ITK ITLN1 ITPKB ITPKC ITPRIP JAK3 JAM2 JDP2 JOSD1 JUN JUNB JUND KCNA3 KCNAB1 KCNAB2 KCNE3 KCNH7 KCNJ10 KCNJ2 KCNK1 KCNK6 KCNMB4 KCNQ1 KCTD12 KDM6B KDR KIAA0513 KIF21B KIF3C KLF11 KLF2 KLF4 KLF6 KLF7 KLHL6 KLRB1 KREMEN1 LAIR1 LAPTM5 LATS2 LBP LCK LCP1 LCP2 LDB2 LDLR LGALS2 LGALS9 LGALS9B LGALS9C LGMN LHFPL2 LIFR LILRA1 LILRA2 LILRA5 LILRB1 LILRB2 LILRB3 LILRB4 LILRB5 LIMK1 LIPA LOXL3 LPAR1 LPAR5 LPAR6 LPCAT1 LPCAT2 LPXN LRP12 LRRC25 LRRC4 LRRC55 LRRC8A LRRC8B LRRC8C LRRK1 LRRTM2 LSP1 LST1 LTF LY75 LY86 LY9 LY96 LYN LYVE1 LYZ MAFF MAML2 MAN2B1 MAP1LC3B MAP1LC3B2 MAP3K3 MAP3K6 MAP3K8 MAP4K1 MAPK3 MAPRE1 MAPRE2 MARCKS MARCO MARK2 MBOAT1 MCL1 MCM5 MCM6 MCOLN1 MCOLN2 MCTP1 MDFIC ME2 MEF2C MEF2D MEFV METRNL MFAP5 MFNG MFSD1 MGAM MGAT5 MICAL1 MICB MID1 MITF MKI67 MLKL MMD MMP8 MMP9 MMRN1 MMRN2 MNDA MPEG1 MPP1 MPV17 MPZL1 MRC1 MS4A3 MS4A4A MS4A6A MS4A7 MSN MSR1 MTHFD2 MTMR2 MX2 MXD1 MXRA5 MYADM MYC MYCT1 MYL12A MYO1F MYO1G MYO5A MYOF NAGK NAV1 NBL1 NCAM1 NCAPH NCEH1 NCF1 NCF2 NCF4 NCKAP1L NDE1 NDRG3 NDST3 NDUFAF3 NEDD9 NFAM1 NFATC1 NFATC2 NFE2L3 NHSL2 NIN NKG7 NLRC4 NLRP3 NOD2 NOS3 NPC1 NPC2 NPL NPR1 NPY1R NR1H2 NR2F1 NR4A1 NR4A2 NR4A3 NRARP NRG3 NRM NRN1 NRP1 NRP2 NTN4 NUAK1 OAS2 OAS3 OGFRL1 OIT3 OLFM1 OLFM4 OLFML2B ORAI2 OSBPL10 OSBPL5 OTOA P2RY1 P2RY10 P2RY12 P2RY13 P2RY14 P2RY6 P2RY8 PADI2 PAG1 PAPPA2 PARP8 PARVG PASK PCDH12 PCDH17 PCDHB7 PCK1 PDCD1LG2 PDE1B PDE2A PDE4B PDE6D PDE6G PDLIM3 PDLIM7 PEA15 PECAM1 PEF1 PELI1 PFKFB2 PFKFB3 PFKFB4 PGA3 PGA4 PGA5 PGF PGM2L1 PGM5 PHACTR1 PHACTR2 PHC1 PHKA1 PHLDA1 PHLPP2 PI4K2A PIK3CD PIK3CG PIK3IP1 PIK3R3 PIK3R5 PIK3R6 PILRA PIM1 PIM2 PIP4K2A PLA2G15 PLA2G4A PLA2G7 PLAC8 PLAGL1 PLAU PLAUR PLBD1 PLCB2 PLD3 PLEK PLEKHA2 PLEKHB2 PLEKHG2 PLEKHO1 PLEKHO2 PLIN2 PLK3 PLTP PLXDC1 PLXDC2 PLXNA1 PLXNA2 PLXNC1 PLXND1 PMAIP1 PNMA1 PNRC1 POFUT4 POTEF POU2F1 PPARD PPARGC1A PPM1D PPM1M PPM1N PPP1R10 PPP1R15A PPP1R16B PPT1 PRAF2 PRCP PRDM1 PREX1 PRF1 PRICKLE2 PRKAR1A PRKAR2B PRKCB PRKCD PRKCH PRNP PROK2 PRR11 PRR5L PRRX1 PRUNE2 PSMB9 PSMC4 PSTPIP2 PTAFR PTGER2 PTGER4 PTGS1 PTGS2 PTP4A1 PTP4A3 PTPN22 PTPRB PTPRC PTPRCAP PTPRE PTPRH PTPRO PVALB PXDN PYCARD PYHIN1 QPCT RAB20 RAB31 RAB3IL1 RAB8B RAC2 RALGDS RAMP2 RAP2B RASA3 RASAL3 RASGRP1 RASGRP3 RASGRP4 RASIP1 RASSF2 RAVER2 RBMS2 RBP7 RCC2 RCSD1 RECK REEP1 RELL1 RELN RELT RENBP RGL1 RGS1 RGS10 RGS16 RGS18 RGS2 RGS7BP RHOB RHOG RHOH RHOJ RIN2 RIPK2 RIPK3 RNASE1 RNASE2 RNASE6 RNASET2 RNF122 RNF135 RNF144A RNF24 ROBO4 ROPN1L ROR1 RRAS RSU1 RUMY4 RUNX1 RUNX2 RUNX3 RYBP S100A10 S100A11 S100A12 S100A8 S100A9 S100B S1PR3 SAMD9L SAMSN1 SASH1 SASH3 SCUBE2 SDC3 SDCBP SEC14L1 SECTM1 SEL1L3 SELL SELPLG SEMA3F SEMA4A SEMA4C SEMA6A SERPINB1 SERPINB8 SERPINB9 SERPINE1 SFMBT2 SFXN3 SGK1 SGSH SH2B3 SH2D1A SH2D3C SH3BGRL SH3BP1 SH3BP5 SHE SHROOM4 SIDT1 SIGLEC1 SIGLEC10 SIGLEC11 SIGLEC14 SIGLEC5 SIGLEC7 SIGLEC9 SIK1 SIPA1 SIRAL1 SIRPB1 SIRPB2 SIRPD SIRPG SKAP2 SLA SLAMF1 SLAMF6 SLAMF7 SLAMF8 SLC15A2 SLC15A3 SLC16A6 SLC16A9 SLC18A2 SLC1A3 SLC25A24 SLC25A25 SLC26A2 SLC2A14 SLC2A3 SLC31A2 SLC35C1 SLC36A1 SLC37A1 SLC37A2 SLC38A2 SLC39A10 SLC41A1 SLC43A2 SLC44A2 SLC6A6 SLC7A6 SLC7A7 SLC7A8 SLC8A1 SLC9A1 SLC9A9 SLFN11 SLFN12L SMAD9 SMAP2 SMTN SNRK SNTB2 SNX29 SOCS3 SOX17 SPI1 SPIC SPOCK2 SPRY2 SPRY4 SPTLC2 SRF SRGN SRI SSBP2 SSH2 ST6GALNAC2 ST6GALNAC3 ST8SIA4 STAB1 STAB2 STARD8 STAT3 STK10 STK17A STK17B STON2 STX11 STX12 STXBP1 SUCNR1 SUSD1 SWAP70 SYK SYTL3 TAGAP TAGLN2 TAP1 TAP2 TBC1D30 TBCB TBX18 TBXAS1 TCF4 TCN2 TCP11L2 TCTN2 TEAD4 TECR TEK TFEC TFPI2 TGFB1 TGFBR2 TGFBR3 TGIF1 THBD THEMIS THSD7B TIE1 TIMD4 TIMP1 TIMP2 TINAGL1 TIPE2 TLE3 TLE4 TLR1 TLR2 TLR4 TLR5 TLR7 TLR8 TM4SF1 TM4SF18 TM6SF1 TMC6 TMC8 TMCC3 TMED3 TMEM106A TMEM140 TMEM144 TMEM150B TMEM164 TMEM181 TMEM185A TMEM185B TMEM229B TMEM26 TMEM50A TMEM71 TMEM86A TMEM88 TMPRSS2 TMSB10 TNF TNFAIP1 TNFAIP3 TNFAIP6 TNFAIP8 TNFRSF10C TNFRSF11A TNFRSF1B TNFRSF21 TNFRSF9 TNFSF13B TNFSF8 TOMM40L TOP6BL TOX TOX3 TP53I11 TPP1 TPSAB1 TRAFD1 TRAT1 TREM1 TRIB1 TRIM15 TRIM22 TRPV2 TSC22D2 TSPAN11 TSPAN14 TSPAN15 TSPAN18 TSPAN7 TTC7B TTYH2 TTYH3 TULP3 TXNIP TYROBP UBASH3A UBASH3B UBXN11 UCP2 UNC13D UNC93B1 UPP1 USP11 VASH1 VASP VAV1 VCAM1 VDR VMO1 VNN2 VSIG4 VWA5A WAS WASF2 WDFY4 WDR1 WIPF1 WIPI1 XCR1 XPO6 XYLT1 YWHAZ ZC3H12A ZDHHC7 ZEB2 ZFP36 ZMIZ1 ZNF185 ZNF366 ZNF385A ZNF710 ZNF93 ZNFX1 ZSWIM6 ZYX
